Gene lists read by software from the paper's tables and supplementary files (Rummagene). Names were converted to human gene symbols, whatever the organism studied; row order is not kept.

Genes (75): ITGA4 CTBS ADRM1 CCR1 BLVRA GTF2B ATF3 GDF15 ALAS2 APOBEC1 HBB CORO1A CSTB FPGT ATF2 GOLPH3 CYBB EPN2 AP2A2 GLRX CCL7 CD44 GMFG CCNB2 AKR1B15 CTSH CTSK CCL21 CLIC1 CIAO1 CASP1 IL1RN HCST CCNA2 ENPP2 ELF1 CTSC CEBPA CTLA4 BID ATP6V1B2 EMB FABP4 HMGB2 ARSB FXYD2 GSR ICAM1 CD8A CARD9 CXCL9 C3AR1 BTK ARHGDIB GSTP1 DNPH1 GPX1 BCL10 CCL13 ALOX15 CASP6 FCGR3A IL18BP CD37 CDCA3 ARG1 CAPZA2 B4GALT1 ACSL5 GCLC ALCAM ACTA1 ACTB AIF1 GPR88
Column: v1.xml-Table_2-Symbol

Genes (79): RPS7 SLC31A1 NADSYN1 THBS4 TPST2 VAPA NPC1 TNNT2 WNT4 LAT NME6 SPP1 SP1 PTAFR LCP2 PFN1 OSTF1 PTPN7 RAC1 MFGE8 PSMB8 S100A8 MAX PTPRC MBNL1 MGST1 TYROBP PSME2 TXN POLR1H ITGAD TLR2 VCAM1 RETSAT LAPTM5 TFEC KCNN4 NCOA3 PRKCD SLC3A2 PCLAF ITGB7 SPN PYCARD SQSTM1 LIPA TRPV2 SNX1 NINJ1 PSMA5 SCLY SLA MMP12 LEPROT SHANK2 LYL1 VKORC1L1 SLC7A7 PICALM SYK RPS6KA1 PRDX5 ITGAM RAF1 RASSF5 M6PR RAC2 PTPN6 NAAA SGPL1 SMU1 OPLAH LITAF SDCBP USP15 SNCA MT3 TGFB1 MSN
Column: v1.xml-Table_2-Symbol_1

Paper: PMC4149470
